Paper: PMC13798375
Gene lists read by software from the paper's tables and supplementary files (Rummagene). Names were converted to human gene symbols, whatever the organism studied; row order is not kept.

Column: heartjnl-112-20-s002.xlsx-eTable_2-Unnamed_9; heartjnl-112-20-s002.xlsx-eTable_26-Unnamed_3; heartjnl-112-20-s002.xlsx-eTable_26-Unnamed_4
Genes (9): PRRX1, CDAN1, IGF2R, PATL2, LPA, UST, RNF144A, FADS2, LOC124903723
